Paper: PMC10620398
Source: Rummagene, which extracts columns of genes from supplementary tables. Genes are given as human symbols even where the study used another organism, and not in the table's order.

Column: 41598_2023_Article_46043.nxml--Gene
Caption: Moreover, the agreement between the methylation results and gene expression analysis was checked (Table **5**)  Agreement between MCSeEd and qRT-PCR resultsAP5Z1T90 vs. T0T90 vs. T30ARFGAP2EVI5GRID1LHX1RADILATP2A3RGS19SCAND1TTC7A
Genes (10): ARFGAP2 EVI5 RGS19 LHX1 AP5Z1 RADIL ATP2A3 TTC7A GRID1 SCAND1
